Paper: PMC10066031
Source: Rummagene, which extracts columns of genes from supplementary tables. Genes are given as human symbols even where the study used another organism, and not in the table's order.

Column: 43093_2023_Article_185.nxml--Criteria
Caption: \setlength{\oddsidemargin}{-69pt} \begin{document}$${A}^{-}$$\end{document}A- with respect to each criterion are calculated as in Tables 12 and **13**  Distances between \documentclass[12pt]{minimal} \usepackage{amsmath} \usepackage{wasysym} \usepackage{amsfonts} \usepackage{amssymb} \usepackage{amsbsy} \usepackage{mathrsfs} \usepackage{upgreek} \setlength{\oddsidemargin}{-69pt} \begin{document}$${A}_{i}(i=\mathrm{1,2},\mathrm{3,4})$$\end{document}Ai(i=1,2,3,4) and \documentclass[12pt]{minimal} \usepackage{amsmath} \usepackage{wasysym} \usepackage{amsfonts} \usepackage{amssymb} \usepackage{amsbsy} \usepackage{mathrsfs} \usepackage{upgreek} \setlength{\oddsidemargin}{-69pt} \begin{document}$${A}^{\leftharpoonup }$$\end{document}A↼ each criterionC1C2C3C4C5C6C7
Genes (6): C6, C3, C4A, C7, C2, C5
